Paper: PMC12230362
Gene lists read by software from the paper's tables and supplementary files (Rummagene). Names were converted to human gene symbols, whatever the organism studied; row order is not kept.

Column: JEV2-14-e70125-s001.xlsx-Target_PDGF_signaling-gene_id
Genes (5): PDGFRB, PDGFB, PDGFD, PDGFC, PDGFRA
